Paper: PMC5354845
Gene lists read by software from the paper's tables and supplementary files (Rummagene). Names were converted to human gene symbols, whatever the organism studied; row order is not kept.

Column: oncotarget-08-4449.nxml--Gene_symbol
Caption: in vivo shRNA library screening of potential metastasis suppressor genes is presented in Figure **1**  Candidate metastasis suppressor genes identified from the genome-wide shRNA screeningLEPRE1MYO3BZNF763TRDMT1GABARAPL1OGFRL1DYX1C1
Genes (7): P3H1 ZNF763 TRDMT1 GABARAPL1 OGFRL1 MYO3B DNAAF4
